Source: Rummagene, which extracts columns of genes from supplementary tables. Genes are given as human symbols even where the study used another organism, and not in the table's order.

Genes (5): CCN2, FN1, GAPDH, NPPA, NPPB
Column: JCMM-28-e70199.nxml-TABLE_1-Gene

Paper: PMC11552651
